Paper: PMC4404517
Gene lists read by software from the paper's tables and supplementary files (Rummagene). Names were converted to human gene symbols, whatever the organism studied; row order is not kept.

Column: v1.xml-Table_1-Isoform
Genes (10): KCNJ8 KCNJ2 KCNJ15 KCNJ16 KCNJ1 KCNJ14 KCNJ3 KCNJ6 KCNJ11 KCNJ9
